Paper: PMC8564539
Source: Rummagene, which extracts columns of genes from supplementary tables. Genes are given as human symbols even where the study used another organism, and not in the table's order.

Column: 41418_2021_796_MOESM2_ESM.xlsx-最終リスト-Unnamed_2
Caption: cDNA clones encoding human DDSP domains (Supplementary Table **S1**)  Supplementary Table S1
Genes (93): DLG5, NLRP4, CRADD, FADD, TRADD, CASP12, BIRC3, UNC5CL, APAF1, DTHD1, CASP9, MALT1, CARD16, NLRC3, DEDD2, UNC5B, RIPK2, ANK2, TNFRSF1A, CARD10, EDARADD, NLRP10, UNC5D, TNFRSF25, DEDD, UNC5C, AIM2, NLRP11, TNFRSF10A, TNFRSF21, PYHIN1, QRICH1, CASP10, IRAK3, NOD1, PEA15, IRAK1, RIGI, CARD9, CARD11, CFLAR, BIRC2, CASP4, RIPK1, MAVS, PYDC1, CARD8, NLRP6, CASP8, CARD6, NOL3, NGFR, BCL10, NLRP3, NLRP12, EDAR, ANK1, LRRD1, FAS, IFI16, NLRP9, CARD19, PIDD1, TNFRSF11B, ANKDD1A, CASP5, ANK3, PYDC2, NLRP14, DAPK1, MYD88, NLRC4, NLRC5, NLRP1, NOD2, TNFRSF10B, NFKB1, CARD18, BFAR, MNDA, IFIH1, CASP2, ANKDD1B, NLRP7, IRAK4, CASP1, NFKB2, CARD14, NLRP8, IRAK2, NLRP2, NLRP13, NLRP5
